Paper: PMC9256925
Gene lists read by software from the paper's tables and supplementary files (Rummagene). Names were converted to human gene symbols, whatever the organism studied; row order is not kept.

Column: fcimb-12-886411.nxml--Genes
Caption: 2−ΔΔCT method (Ohori et al., 2020). The sequences of PCR primers were presented in **Table 1**  Primer sequence for Quantitative Real-Time PCRTRAPRANKCTSKMMP9DC-STAMPNFATc1IL-1βIL-6TNF-αGAPDH
Genes (6): CTSK, GAPDH, IL6, MMP9, TNFRSF11A, TRAP
